Gene lists read by software from the paper's tables and supplementary files (Rummagene). Names were converted to human gene symbols, whatever the organism studied; row order is not kept.

Genes (5): CD79B FAS CXCL2 FADD CTNNB1
Column: or-42-01-0301.nxml--DEGs
Caption: housekeeping gene GAPDH. Primers are designed in exon regions, and sequences are presented in **Table I**  Primer sequences used in q-PCR experimentsFASFADDCD79BCXCL2RASGsbCTNNB1

Paper: PMC6549092
